Paper: PMC11954310
Source: Rummagene, which extracts columns of genes from supplementary tables. Genes are given as human symbols even where the study used another organism, and not in the table's order.

Column: 12951_2025_3338_MOESM2_ESM.xls-Sheet1-Gene_Symbol
Genes (1012): A1BG, A2M, AARS1, ABHD14B, ABRACL, ACAT2, ACE, ACE2, ACHE, ACLY, ACO1, ACP1, ACTA2, ACTB, ACTN1, ACTN4, ACTR2, ACTR3, ACY1, ADAM10, ADAMDEC1, ADAMTS13, ADAMTS5, ADAMTSL2, ADAMTSL4, ADGRE5, ADGRL4, ADH1C, ADH4, ADH5, ADI1, ADK, ADPRH, ADSL, AFM, AFP, AGA, AGL, AGRN, AGT, AGXT, AHCY, AHCYL2, AHNAK, AHSG, AK1, AKR1A1, AKR1B1, AKR1D1, AKR7A2, AKT1, ALAD, ALB, ALDH16A1, ALDH1L1, ALDH9A1, ALDOA, ALDOB, ALDOC, ALPL, AMPD2, AMY2A, ANGPTL3, ANGPTL6, ANGPTL7, ANP32A, ANXA1, ANXA11, ANXA2, ANXA3, ANXA4, ANXA5, ANXA6, ANXA7, AOC3, AOX1, AP1G1, AP2A2, AP2B1, AP3B1, AP3D1, APCS, APEH, APMAP, APOA1, APOA2, APOA4, APOB, APOC2, APOC4, APOD, APOE, APOH, APOM, APPL2, APRT, ARF3, ARF4, ARG1, ARHGAP1, ARHGAP35, ARHGAP45, ARHGDIA, ARHGDIB, ARPC1A, ARPC1B, ARSG, ASL, ASPN, ASS1, ATIC, ATL3, ATP1A1, ATP5F1A, ATP6V0D1, ATP6V1B2, AZGP1, B2M, B3GNT2, B4GALT1, B4GAT1, BASP1, BGN, BHMT, BIN2, BLVRB, BMP1, BPIFB1, BTD, BTF3, C1QA, C1QC, C1QTNF3, C1R, C1S, C2, C3, C4A, C4BPA, C5, C5AR1, C6, C7, C8A, C8B, C8G, C9, CA2, CA3, CACNA2D1, CAD, CADM1, CALD1, CALR, CAND1, CAP1, CAPN2, CAPN5, CAPNS1, CAPZA1, CAPZA2, CAPZB, CARM1, CAT, CBLN4, CBS, CCDC6, CCT2, CCT3, CCT4, CCT5, CCT6A, CCT7, CCT8, CD109, CD14, CD177, CD247, CD248, CD59, CD5L, CD82, CD9, CD93, CD99, CDC37, CDC42, CDH1, CDH11, CDH13, CDH2, CDH5, CDH6, CDK17, CDV3, CEMIP, CFB, CFD, CFH, CFHR5, CFI, CFL1, CFP, CHGA, CHIA, CHL1, CHMP4B, CHRDL2, CHST14, CHST3, CILP2, CLDN5, CLEC11A, CLEC1B, CLEC3B, CLIC4, CLSTN1, CLTC, CLU, CMBL, CMPK1, CMTM3, CNBP, CNDP2, CNMD, CNN2, CNP, CNTN1, COL10A1, COL11A1, COL11A2, COL12A1, COL14A1, COL15A1, COL18A1, COL1A1, COL1A2, COL2A1, COL3A1, COL4A1, COL4A2, COL5A1, COL5A2, COL6A1, COL6A2, COL6A3, COL6A5, COL6A6, COL9A2, COLEC10, COLEC11, COLEC12, COMP, COPA, COPB1, COPS2, COPS3, COPS6, CORO1A, CORO1C, COTL1, CP, CPA6, CPB2, CPN1, CPN2, CPPED1, CREG1, CRIP1, CRISP3, CRKL, CRLF3, CROCC2, CRP, CRTAC1, CRYZ, CSF1R, CSN1S1, CSPG4, CSRP1, CST3, CST6, CSTB, CTBP1, CTRB1, CTSB, CTSC, CTSD, CTSS, CTSZ, CYRIB, DAG1, DBI, DCTN1, DCTN2, DCXR, DDAH1, DDAH2, DDB1, DERA, DIPK2B, DIRAS2, DKKL1, DMKN, DNAJA1, DNAJA2, DNAJC13, DNASE2, DNM2, DNPEP, DPEP2, DPP3, DPT, DPYS, DPYSL2, DSC3, DSTN, DTNBP1, DYNC1H1, DYNC1LI1, ECM1, EEF1A1, EEF2, EFEMP1, EFEMP2, EFNB2, EGFR, EHD1, EHD3, EIF3C, EIF3D, EIF3H, EIF3I, EIF3L, EIF4A1, EIF6, ELANE, EMILIN3, EML2, ENO1, ENPP1, ENPP2, EPB41, EPB41L2, EPHA4, EPHB4, EPRS1, EPS15, ERP44, ESD, ETFA, EXT2, EZR, F10, F11, F11R, F12, F13A1, F13B, F2, F5, F7, F9, FABP1, FABP5, FADD, FAM20C, FAM3C, FAP, FASN, FAT1, FAT4, FBLN1, FBLN5, FBN2, FBP1, FCGBP, FCN1, FDPS, FERMT2, FERMT3, FETUB, FGA, FGB, FGG, FGL1, FGL2, FHL1, FHL3, FHOD1, FKBP1A, FLNA, FLOT1, FLOT2, FLT4, FMOD, FN1, FRYL, FSCN1, FSTL1, FTH1, FTL, FTMT, FUCA1, G6PD, GALE, GALK1, GANAB, GAPDH, GAPDHS, GBE1, GC, GDI1, GDI2, GFPT1, GGH, GLG1, GLIPR2, GLOD4, GLRX3, GLUL, GMDS, GMFB, GMFG, GNA13, GNAI3, GNAS, GNB2, GNB4, GNE, GNPDA1, GNPTG, GOLM1, GOT1, GP1BA, GP1BB, GP2, GPD1, GPHN, GPI, GPLD1, GPX1, GPX3, GRB2, GRB7, GSN, GSR, GSS, GSTA2, GSTA5, GSTM2, GSTO1, GSTP1, GSTZ1, GUSB, H1-4, H2AC20, H2BC3, HAAO, HABP2, HAGH, HAPLN1, HARS1, HBB, HCK, HEBP1, HEXA, HEXB, HGD, HGFAC, HHIPL1, HIPK1, HK1, HMCN1, HMCN2, HMGB2, HNRNPF, HNRNPK, HP, HPCAL1, HPD, HPX, HRAS, HRG, HSP90AA1, HSP90AB1, HSP90B1, HSPA13, HSPA1A, HSPA1L, HSPA4, HSPA5, HSPA8, HSPA9, HSPB1, HSPG2, HTRA1, HYI, IDH1, IGF2, IGF2R, IGFALS, IGFBP1, IGFBP2, IGFBP4, IGFBP5, IGFBP6, IGFBP7, IL1RAP, IL6ST, ILK, IMPDH2, IPO5, IQGAP1, ISYNA1, ITGA2, ITGA2B, ITGA6, ITGB1, ITGB2, ITGB3, ITIH1, ITIH2, ITIH3, ITIH4, JAK3, JCHAIN, JOSD2, KATNIP, KBTBD6, KCNN4, KCP, KCTD12, KIF12, KIF17, KLKB1, KNG1, KPNB1, KRT1, KRT10, KRT17, KRT18, KRT2, KRT27, KRT3, KRT5, KRT6A, LAMA2, LAMA3, LAMB1, LAMC1, LANCL1, LAP3, LASP1, LBP, LCAT, LCN1, LCP1, LCP2, LDHA, LDHB, LECT2, LGALS1, LGALS3BP, LGALSL, LGMN, LIMS1, LIPC, LMAN1, LMAN2, LMNB1, LRG1, LRP1, LRSAM1, LTA4H, LTBP1, LTBP4, LUM, LYPLA2, LYZ, MAGED2, MAMDC2, MAN1A1, MAN2A1, MAN2B1, MANF, MAP2K5, MAP3K5, MAPK14, MAPRE2, MARCKS, MASP1, MASP2, MAT1A, MATN3, MBTPS1, MCAM, MDH1, ME1, MEGF10, MEP1A, MET, MFAP4, MFAP5, MFGE8, MGAM, MGAT2, MGP, MIA, MKRN1, MMP2, MMRN1, MOB1B, MPIG6B, MPST, MRC1, MRC2, MRI1, MSN, MSRA, MST1, MTAP, MTHFD1, MTPAP, MTPN, MVB12B, MYH10, MYH9, MYL6, MYL9, MYLK, MYO1C, MYO9B, MYOC, NAGA, NAGLU, NAP1L4, NAT1, NBEA, NCAM1, NCAM2, NECTIN2, NENF, NEO1, NFASC, NHERF1, NID1, NID2, NME3, NME9, NOTCH1, NOTCH2, NOTCH3, NPC2, NPEPL1, NPFF, NPM1, NPTX1, NRP1, NRP2, NRXN1, NUCB1, NUCB2, NUCLEOLIN, NUDT9, OAF, OGN, OIT3, OLFML2A, OLFML2B, OLFML3, OSMR, OSTF1, P4HB, PAFAH1B1, PAFAH1B3, PAH, PAICS, PARK7, PARVB, PBLD, PCDH12, PCDH18, PCDHGC3, PCLO, PCOLCE, PCSK1N, PCYOX1, PDCD6IP, PDE5A, PDGFRB, PDIA3, PDLIM1, PDZK1, PEAR1, PEBP1, PEF1, PEG10, PEPD, PFDN1, PFKL, PFKM, PFKP, PFN1, PGAM1, PGD, PGK1, PGLYRP1, PGLYRP2, PGM1, PGM2, PGM3, PHGDH, PHOSPHO1, PI16, PIGR, PIP4K2A, PIR, PITPNB, PKHD1L1, PKLR, PKM, PLA2G7, PLBD2, PLEK, PLG, PLTP, PLVAP, PLXDC1, PLXNA3, PLXNB2, PMM2, PNP, PNPO, POSTN, PPBP, PPID, PPP1CC, PPP1R12A, PPP2CB, PPP2R1A, PPP3CA, PRDX2, PRDX4, PRDX6, PRG4, PRKAA1, PRKACB, PRKCSH, PROC, PROS1, PROZ, PRSS1, PSAT1, PSMA1, PSMA2, PSMA3, PSMA4, PSMA5, PSMA6, PSMA7, PSMB1, PSMB2, PSMB4, PSMB5, PSMB6, PSMB7, PSMC3, PSMC6, PSMD1, PSMD10, PSMD13, PSMD3, PSMD5, PSMD9, PSME1, PTGES3, PTGR1, PTK7, PTPA, PTPN11, PTPN12, PTPRC, PTPRD, PTPRF, PTPRS, PTPRZ1, PTX3, PXDN, PYGB, PYGL, QPRT, QSOX1, RAB11A, RAB18, RAB1A, RAB5B, RAB5C, RAB6A, RAB8B, RAC1, RACK1, RALB, RANBP1, RAP2A, RASA3, RBP1, RBP4, RCN1, RCN3, RDX, RECK, RELN, RET, RETN, RGN, RGS10, RHOG, RIDA, RNASE4, RNH1, ROBO4, ROCK1, RPL13, RPL18A, RPL36A, RPL4, RPL7, RPL7A, RPL8, RPLP0, RPS13, RPS3A, RPS6KA2, RPS7, RPS8, RPS9, RRBP1, RRM1, RSU1, RUVBL1, RUVBL2, S100A1, S100A11, S100A12, S100A8, S100A9, SAR1A, SARM1, SARS1, SARS2, SCAMP2, SCAMP3, SDCBP, SDK1, SDK2, SEC31A, SELENBP1, SELENOM, SEMA3F, SEMA4B, SEMA7A, SEPTIN2, SEPTIN5, SERPINA1, SERPINA10, SERPINA11, SERPINA5, SERPINA6, SERPINA7, SERPINB1, SERPINB6, SERPINC1, SERPIND1, SERPINF1, SERPINF2, SERPING1, SERPINH1, SFTPB, SFTPD, SH3BGRL, SH3BGRL3, SH3GLB1, SHBG, SLC29A1, SLC2A1, SLC2A3, SLC38A10, SLC3A2, SLC4A1, SLK, SMC5, SMOC1, SMPD1, SOD1, SORD, SPARC, SPARCL1, SPINK5, SPON1, SPP2, SQSTM1, SRI, SRRM3, SRSF1, SRSF2, ST13, STAB1, STAT1, STIP1, STOM, STRN, STX12, STX7, STXBP2, SULT1E1, SVEP1, TACC2, TAGLN, TAGLN2, TALDO1, TARS1, TBC1D17, TCP1, TES, TF, TFG, TFRC, TG, TGFBI, TGFBR3, THBS1, THBS2, THBS3, THBS4, TIE1, TIMP1, TIMP2, TKFC, TKT, TLCD5, TLN1, TLR10, TMEM132C, TMSB4X, TNC, TNN, TNPO3, TOLLIP, TPI1, TPM3, TPM4, TRAPPC1, TRIM25, TRIOBP, TRIP11, TSN, TSPAN14, TTR, TUBA4A, TUBB1, TUBB4A, TUBB4B, TWF2, TXN, UBA1, UBC, UBE2D3, UBE2F, UBE2L3, UBE2N, UBR4, UGDH, UGP2, UROC1, UROS, USO1, USP5, USP9X, VAMP8, VASN, VASP, VAT1, VBP1, VCAM1, VCAN, VCL, VCP, VIM, VNN1, VNN2, VPREB1, VPS29, VTN, VWF, WARS1, WDR1, WDR11, WDR81, WFDC1, WNK2, WWC1, XPO1, XYLT2, YES1, YWHAB, YWHAE, YWHAG, YWHAQ, YWHAZ, ZNRD2, ZYX

Column: 12951_2025_3338_MOESM3_ESM.txt--Gene_symbol
Genes (519): ABCB4, ABCB9, ACAP1, ACHE, ACP5, ADAM28, ADAMDEC1, ADAMTS3, ADGRE1, ADGRE2, ADGRE3, ADGRG3, ADRB2, AIF1, AIM2, ALOX15, ALOX5, AMPD1, ANGPT4, ANKRD55, APOBEC3A, APOBEC3G, APOL3, APOL6, AQP9, ARHGAP22, ARRB1, ASGR1, ASGR2, ATP8B4, AZU1, BACH2, BANK1, BARX2, BCL11B, BCL2A1, BCL7A, BEND5, BFSP1, BHLHE41, BIRC3, BLK, BMP2K, BPI, BRAF, BRSK2, BST1, BTNL8, C1orf54, C3AR1, C5AR1, C5AR2, CA8, CAMP, CASP5, CCDC102B, CCL1, CCL13, CCL14, CCL17, CCL18, CCL19, CCL20, CCL22, CCL23, CCL4, CCL5, CCL7, CCL8, CCND2, CCR10, CCR2, CCR3, CCR5, CCR6, CCR7, CD160, CD180, CD19, CD1A, CD1B, CD1C, CD1D, CD1E, CD2, CD209, CD22, CD244, CD247, CD27, CD28, CD300A, CD33, CD37, CD38, CD3D, CD3E, CD3G, CD4, CD40, CD40LG, CD5, CD6, CD68, CD69, CD7, CD70, CD72, CD79A, CD79B, CD80, CD86, CD8A, CD8B, CD96, CDA, CDC25A, CDH12, CDHR1, CDK6, CEACAM3, CEACAM8, CEMP1, CFP, CHI3L1, CHI3L2, CHST15, CHST7, CLC, CLEC10A, CLEC2D, CLEC4A, CLEC7A, CLIC2, CMA1, CMKLR2, COL8A2, COLQ, CPA3, CR2, CREB5, CRISP3, CRTAM, CRYBB1, CSF1, CSF2, CSF3R, CST7, CTLA4, CTSG, CTSW, CXCL10, CXCL11, CXCL13, CXCL3, CXCL5, CXCL9, CXCR1, CXCR2, CXCR5, CXCR6, CYP27A1, CYP27B1, DACH1, DAPK2, DCSTAMP, DEFA4, DENND5B, DEPDC5, DGKA, DHRS11, DHX58, DPEP2, DPP4, DSC1, DUSP2, EAF2, EBI3, EFNA5, EGR2, ELANE, EPB41, EPHA1, EPN2, ETS1, ETV3, FAM124B, FAM174B, FASLG, FBXL8, FCER1A, FCER2, FCGR2B, FCGR3B, FCMR, FCN1, FCRL2, FES, FFAR2, FLT3LG, FLVCR2, FOSB, FOXP3, FPR1, FPR2, FPR3, FRK, FRMD4A, FRMD8, FZD2, FZD3, GAL3ST4, GALR1, GASK1B, GFI1, GGT5, GIPR, GNG7, GNLY, GPC4, GPR171, GPR18, GPR183, GPR19, GPR25, GPR65, GRAP2, GSTT1, GYPE, GZMA, GZMB, GZMH, GZMK, GZMM, H2AC8, HAL, HCK, HDC, HESX1, HHEX, HIC1, HK3, HLA-DOB, HLA-DQA1, HNMT, HOXA1, HPGDS, HPSE, HRH1, HSPA6, HTR2B, ICA1, ICOS, IDO1, IFI44L, IFNA10, IFNG, IGSF6, IL12B, IL12RB2, IL17A, IL18R1, IL18RAP, IL1A, IL1B, IL21, IL26, IL2RA, IL2RB, IL3, IL33R, IL4, IL4R, IL5, IL5RA, IL7, IL7R, IL9, INKA2, IRAG2, IRF8, ITK, KCNA3, KCNG2, KIR2DL1, KIR2DL4, KIR2DS4, KIR3DL2, KIRREL1, KLRB1, KLRC3, KLRC4, KLRD1, KLRF1, KLRG1, KLRK1, KYNU, LAG3, LAIR2, LAMP3, LAT, LCK, LEF1, LHCGR, LILRA2, LILRA3, LILRA4, LILRB2, LIME1, LST1, LTA, LTB, LTC4S, LY86, LY9, MACF1, MAGEA11, MAK, MAN1A1, MANEA, MAP3K13, MAP4K1, MAP4K2, MAP9, MARCHF3, MARCO, MAST1, MBL2, MEFV, MEP1A, MGAM, MICAL3, MMP12, MMP25, MMP9, MNDA, MROH7, MS4A1, MS4A2, MS4A3, MS4A6A, MSC, MXD1, MYB, MZB1, NAALADL1, NCF2, NCOR2, NCR3, NFE2, NIPSNAP3B, NKG7, NLRP3, NMBR, NME8, NOD2, NOX3, NPAS1, NPIPB15, NPL, NR4A3, NTN3, NTRK1, ORC1, OSM, P2RX1, P2RX5, P2RY10, P2RY13, P2RY14, P2RY2, PADI4, PAQR5, PASK, PAX7, PBXIP1, PCDHA5, PDCD1, PDCD1LG2, PDE6C, PDK1, PGGHG, PGLYRP1, PIK3IP1, PKD2L2, PLA1A, PLA2G7, PLCH2, PLEKHF1, PLEKHG3, PMCH, PNOC, PPBP, PPFIBP1, PRF1, PRG2, PRR5L, PSG2, PTGDR, PTGER2, PTGIR, PTPRCAP, PTPRG, PVRIG, QPCT, RAB27B, RADX, RALGPS2, RASA3, RASGRP2, RASGRP3, RASSF4, RCAN3, REN, RENBP, REPS2, RGS1, RGS13, RIPOR2, RNASE2, RNASE6, RPL10L, RRP12, RRP9, RSAD2, RUBCNL, RYR1, S100A12, S1PR5, SAMSN1, SCN9A, SEC31B, SELL, SEPTIN5, SEPTIN8, SERGEF, SH2D1A, SIGLEC1, SIK1, SIRPG, SIT1, SKA1, SKAP1, SLAMF1, SLAMF8, SLC12A1, SLC12A8, SLC15A3, SLC2A6, SLC7A10, SLCO5A1, SMPD3, SMPDL3B, SOCS1, SP140, SPAG4, SPIB, SPOCK2, SSX1, ST3GAL6, ST6GALNAC4, ST8SIA1, STAP1, STEAP4, STXBP6, TBX21, TCF7, TCL1A, TEC, TEP1, TGM5, TLR2, TLR7, TLR8, TMEM156, TMEM255A, TNFAIP6, TNFRSF10C, TNFRSF11A, TNFRSF13B, TNFRSF17, TNFRSF4, TNFSF14, TNIP3, TOP6BL, TPSAB1, TRAF4, TRAT1, TREM1, TREM2, TREML2, TRIB2, TRPM4, TRPM6, TSHR, TTC38, TXK, TYR, UBASH3A, UGT1A8, UGT2B17, UPK3A, VILL, VNN1, VNN2, VPREB3, WNT5B, WNT7A, ZAP70, ZBP1, ZBTB10, ZBTB32, ZFP36L2, ZNF135, ZNF165, ZNF222, ZNF286A, ZNF324, ZNF442
